Gene lists read by software from the paper's tables and supplementary files (Rummagene). Names were converted to human gene symbols, whatever the organism studied; row order is not kept.

Genes (1562): ANP32B, AQP1, LMNB1, CDCA7L, PTEN, SAC3D1, ILDR2, BEX2, CELF5, EIF4B, IGFBPL1, TFDP2, CCNG2, ONECUT2, EIF5, GRM5, HMGN1, TM9SF3, SNRPB, ZNF148, MEX3A, TK1, ZNF292, KCNN3, RPL13A, SPRY1, DHRS7, GADD45B, INA, CENPH, FAM162A, LRRC4C, PLXNA2, STAC, GPC1, EZH2, AHNAK, SATB1, KLHL28, DNAJC6, MYEF2, HERPUD1, SCG3, PRKAA2, SNTG1, FOS, VRK1, COL6A2, MT2A, C11orf96, FUBP1, PCDH9, SCN3A, S100A16, SPON1, RPL17, CCT2, C21orf58, LAPTM4A, KIF23, MICU1, GNG3, TSPAN13, CCND2, CTNNAL1, UBE2E3, SNAP25, SPARC, SH3PXD2B, SCRG1, DDAH2, NLGN1, CSRP1, MAP2, SELENOM, H2AX, EXOSC8, ANTKMT, PAXX, CBFA2T2, HIRIP3, MT1X, LRRN1, ST8SIA5, FIGN, PAFAH1B3, SFXN5, CDKN3, PLPP3, TEDC1, ANGPTL4, TSFM, SLC9A7, CD302, CDCA3, ARLN, JAG1, EFEMP1, HMGCS1, ARL4C, SEPTIN9, GPATCH2L, AKAP12, MEF2A, RAN, LIG1, COX20, ARL2BP, UFM1, ATP6V0C, CHPF, MLLT11, NDUFB4, SYP, BST2, PLK2, KIF22, BMP7, MAD2L2, PRR11, GATM, MCM7, TUBB2A, NUDT11, TUBB3, CDK16, BCL7A, SPP1, ATP5ME, PAK3, CXXC5, TIMP1, CELF3, NRN1, DRC4, H4C4, DIRAS2, FAM111A, RBFOX3, AFDN, BCL6, SLC44A1, CPM, LIMA1, SRSF2, ABCA1, PLAT, ARC, TNR, BSCL2, GABBR1, PHLDA2, DYNC1I1, TMEM178A, ATP6V0A1, NNMT, SCG2, ARHGAP11A, RIMS2, SOX6, RPL18A, COX7C, MYO5A, FUS, DAAM1, HELZ, H4C3, CDCA2, DOCK10, TOMM40, FAM111B, SORCS3, CNR1, MTCL2, EIF2S1, PSIP1, AURKB, PLCB1, TARS3, PTPRD, RFC2, BAZ1B, H3C4, GAPDH, GNB1, GGH, TMEM45A, SWAP70, RND3, PLP2, MAP1B, IER2, CSMD3, FANCD2, CNOT2, BCAN, MGST1, INPP5F, MKI67, MMP16, SIVA1, TRIOBP, CD82, CCNI, SYT1, KIF20B, TULP4, EGR1, BEX1, RPS10, ECI1, BNIP3, BHLHE40, COL11A1, RFX4, ERBB4, PGM2L1, PNRC1, GNG4, APLP1, NOP56, SCN9A, SGK1, H1-2, CDKN1C, H2AC14, TCP1, TRIL, GRIA4, LGALS3, TMEM132C, EEF1A2, PLK1, RPL38, ANKRD12, EGLN3, ITGAV, ARID1B, WDR45B, MAP4K4, PLOD1, CDKN2D, PKMYT1, PJA2, ZYX, FUT9, RALY, PLPPR3, CCNA2, S100A1, CDK5RAP2, CDKN2B, CHEK1, HSPA12A, RPL35A, CZIB, CCNE2, BTG2, IER5, NOL4, RUFY3, TRAF4, CMC2, PHGDH, SPRY2, ENO2, SRGAP3, SYNE2, WDR11, ACSL3, BLOC1S1, TGFB2, FRA10AC1, GPR37L1, DNMT1, DHPS, TSPYL2, ELAVL3, SORL1, UHRF2, ETV1, POSTN, PDGFA, NDC80, SCG5, CARHSP1, HAUS8, CADM2, PRKACB, SLN, PDE4B, SLC6A8, CDCA5, SLC38A1, MAPT, CENPW, PIAS2, ST8SIA3, CAV1, UQCRH, GAP43, ASXL3, TLE4, TACC3, SNX22, KCNMA1, KPNA2, EFHC1, JPT1, RTN1, TNC, TUG1, COLGALT2, SCRT2, SLC2A11, NDUFB2, G0S2, TUBB4B, SLC2A4RG, SYNC, SERINC1, IGFBP3, NDRG4, VKORC1, NR2F1, FGFR1, MSI2, MICOS10, MAF, GUK1, JUND, CKS2, GNG7, ZBTB37, GMNN, CCDC112, CLASP2, MRPL4, ZC2HC1A, MGME1, POU3F3, MIF, RAD18, ZBED1, CREB1, SOX5, SOD2, LAMB3, HJURP, TUBG1, TEX30, FARP2, CENPF, GGCT, NCAPH, CACNA2D1, SMC1A, FEN1, PTPRN, ALDH9A1, SNRPD1, CKB, CAV2, MDM4, RANBP17, SERINC5, ABHD17A, TCEAL2, FTL, KNL1, HNRNPR, BTF3, SPATA6, ZNF207, CIAO2B, RPL23, CXCL2, UBA1, ITGB3BP, ANXA1, ACTN1, CNP, YJU2B, CCL14, SPSB3, TCEAL9, TCEAL6, CDK1, CHL1, DUSP6, UQCRFS1, HSPA1B, PTN, SLC38A11, PPP1R9A, RGS12, QTRT1, JPH4, BEST3, TPM2, DDX24, TAF1D, LMO2, ATP10B, SRSF10, ATP5PF, ATP5MJ, PHF19, PRKAR1A, YME1L1, MATN2, VAV3, HIBCH, ATP5F1D, RGS17, ZFP36L2, RPL10, PSMA7, SPC25, H2AZ1, B4GALNT1, ZBTB20, KIF4A, SMIM3, CRACDL, KLF7, EIF3E, AGT, DDX39A, FREM2, PHPT1, NUF2, MGLL, GADD45A, MACROH2A1, CST3, CCNB2, SLC1A3, BAZ2B, ZFP36L1, RPS4Y1, CKAP2L, TIMM10, UBE2C, CENPN, H2AC8, NKAIN4, ZNF286A, CCND1, TRIM9, MYSM1, GAN, UQCRQ, SMAD2, SEC61G, COPS9, TANC2, SNRPD3, RERE, RPL22L1, DEPDC1, CCL2, DLGAP5, RNF157, EID1, AAK1, LUC7L3, SLCO1C1, RACK1, PCDHB9, COL1A2, SOX21, NCAPG2, LGALS13, FANCI, AQP4, ANP32E, LMNB2, PHKB, TUBB1, DHFR, CDC50A, UNC80, CSE1L, SEPTIN3, FNDC3A, LSAMP, C1S, ALCAM, LSM4, NT5DC2, SVBP, CPE, H2AC16, SLC16A1, HMGB2, XRCC5, TIMP3, RPL39, NCAPD3, RORA, RPLP1, H3-3A, YWHAZ, SMC2, XAF1, TIMP2, BOD1L1, SIX6, POLD3, JUN, ABHD2, CTHRC1, MAPK10, SEZ6L2, DIAPH3, PROX1, CD9, SERPINA3, RNASEH2B, CLEC2B, MT3, MEIS2, FOXJ3, NLRP1, GALR1, CRYAB, RNF19A, CKS1B, NFIC, H1-10, NAA38, ATP5F1E, NMB, BCL7C, ZCCHC24, SESN3, CEBPB, TNKS, NDUFB7, RPL7, CDH13, RPL36, VEGFA, SERPINE1, SLC25A4, DSN1, ATCAY, ATAD5, ABI2, MGP, RC3H1, S100A13, DIO2, PLTP, PSMC3IP, UBA52, STMN2, DTYMK, RGMA, LRRK2, NLGN4Y, LYZ, SLC17A6, HELLS, GPX4, KDM5B, CA9, POLR2F, SEMA3E, ALDOC, TXNIP, CSNK1E, ENDOD1, HACD3, MED13L, DPYSL3, CAMK2D, PYGB, LGR4, NFIA, PEG3, CHI3L1, PTTG1, ITPR2, SKA1, LPL, SBK1, SPOCD1, PLOD2, EDNRB, NR3C1, HSPA1A, RNF180, NXPH4, BRCA2, ITPRID2, IER5L, MICOS13, GLUL, MCM3, RCN1, RFC3, RPS18, APLN, SLC18B1, TCIM, SYT11, BBLN, RHOC, ZNF704, NIN, SOX9, RPS29, RPS27, HNRNPAB, BTBD17, S100A11, GAB1, HMGN2, ANXA5, CSRNP3, ZFHX4, AUTS2, ARHGAP21, BTG3, S100A10, LSM7, MCM8, SLC35F5, RPL9, TLK1, NCAN, TUBA1A, KLHL9, SIRT2, THY1, TCEAL5, CCNB1, XYLT1, PDGFRA, TMEM35A, SPAG9, ROBO2, EMP1, RNF11, HDAC2, EZR, ZFAND6, MMP2, CSPG5, DCTN4, ALYREF, DUT, RIT2, CD81, RHOB, EMILIN3, H4C5, TCF4, ILF2, LRR1, COMMD4, NPEPPS, TRIM47, CRABP1, KHDRBS3, HILPDA, NDUFS1, CTSB, GOLGA8A, SERF2, VIM, AKAP7, CYP2E1, TPI1, CLIC4, GRIA3, ITGB1, CTNNA2, MAZ, THSD7A, MARCKS, APOC1, GPM6A, EIF1, ZDHHC21, PGP, H3C7, ROBO3, CNTN1, GUCY1A2, NPW, TMT1A, CDKN2C, TAGLN, LHX2, ARPP21, HMGB1, CMTM5, YY1, RNF182, CD99, ASRGL1, FABP7, H2AC4, SIX1, PCDH17, SGO2, UCHL1, SEPTIN8, GPI, SLC35E3, LRRTM3, H1-5, PTGDS, PAXBP1, PIF1, PA2G4, NCKAP5, SLFN11, E2F1, MAP3K1, ALKBH7, AK4, RALGAPA2, ANKH, OXTR, TTYH1, UBE2QL1, PCDHGA3, FXYD6, STMN1, UQCR10, H2BC9, C1orf122, NEFL, RHEB, SEZ6L, KIF11, TOX3, KIF5C, DIPK1C, NEUROD1, COXFA4, KPNA5, BTF3L4, SALL1, EDIL3, DDX17, MYBL1, CENPU, TPX2, TM2D3, GADD45G, ID3, SLC6A6, CAMK2N1, KIFC1, GAS1, ERO1A, GNAS, OAZ1, LDHA, CHIC2, ASF1B, RPL36A, KANSL1, FN1, NDRG1, RPL35, ARHGEF7, MYBL2, PTMS, DBI, HNRNPD, DSEL, CBX5, CEP57, SMC4, UBL5, MIS18BP1, SV2A, DPF1, BTG1, RSBN1, RUFY2, DTL, ATP5MC3, AP2B1, ARK2C, CNKSR3, HAUS1, SOX4, SCN2A, NOL3, HLA-A, HIP1, ATRX, TLE5, P4HA1, PPM1G, CLSTN1, SELENOP, RPL28, ZMIZ1, GRAMD2B, TOP2A, PRDM8, HOPX, PEG10, TSPYL1, DIP2C, S100A6, POU3F2, CKAP5, KDM1A, SSRP1, GJA1, PLLP, SPARCL1, RPS26, CENPM, DLL3, CHRM3, NRXN1, RCAN1, LOX, TOMM7, SUB1, CELF1, LAP3, PTMA, CANX, CADPS, MXD1, CEP170, NCAPG, ELMOD1, PDK1, SRSF3, HSPA13, SH3BGRL3, CRMP1, SSR1, CPNE8, GNAQ, DPYSL2, ARL4D, HSPA5, LMO3, NDUFA13, INSM1, SNRPG, MSANTD4, WDR76, AFF3, PGK1, PCBP1, TENM1, GET3, ANKS1B, ZNF395, ARRDC3, VGF, CARD19, ITPR1, CDC45, ASPM, FOXG1, KIF3A, RAD51AP1, DNER, SLC5A3, OLIG2, DYNC1H1, RPL22, TRPM8, OLFM2, MARCKSL1, ARL4A, CXCL8, PARP1, NHLH2, DSCAM, SHTN1, PTBP2, CLU, DEK, COX4I1, CDK4, PHLDA1, SFXN3, ERH, EGFR, NEUROD2, CA12, KLHL35, PTPRG, PDZD2, IDI1, SLIT1, WLS, IGSF9B, PAK5, TCEAL7, GDAP1L1, ZNF483, TUSC3, PLPPR1, F3, PSAP, ATP5MF, PRKDC, FAM107A, JUNB, DDIT3, CSRP2, YWHAG, VOPP1, PSD3, H2AC20, DNAJB9, CAMK2B, CALM3, STX6, LGALS1, PIN1, NNAT, CHD3, N4BP2, PHYHIPL, ADGRV1, NSA2, SHD, ATAD2, H1-1, SORBS1, POC1A, ACTG1, DNM1, PDCD5, MBNL1, SRGAP1, HAP1, COA8, TENT5A, PREPL, SMAD5, CLTC, ID2, KIF15, SHOC2, CENPA, RPL31, MAGEH1, KIDINS220, H4C15, PMP22, DBN1, ATF5, HAT1, PRKCA, CHCHD2, MTLN, ZNF727, NSMCE3, CD24, AURKA, ATF3, CITED2, ELOB, MED13, APBB2, ZFPM2, ST6GAL1, VPS13C, SNN, SCN3B, RPL26, CENPK, FJX1, RAP2A, SSTR2, SELENOW, USP9Y, TAGLN3, ATP1A3, SCN1A, ESCO2, KIF14, CALD1, TM4SF1, RPS24, HSP90AA1, NUSAP1, ARL6IP1, LRP1, KLHL4, MAD2L1, CDH6, RIMS1, CCN1, GFAP, ATP1A2, MORF4L2, SMIM18, ROMO1, BCAT1, SOX11, NES, CENPV, MDM2, GSE1, SORBS2, CCDC34, RPAIN, TIAL1, SLC35F1, HNRNPUL1, SMOC1, PBX1, NDUFB1, CALM1, NAP1L4, DUSP1, TMEM176B, ELAVL4, KCNK9, E2F7, FGFBP3, NUAK1, RACGAP1, CHPT1, NRP2, CCDC167, APOD, BUB1B, TMSB4X, TPPP3, TRIM36, NICOL1, SQSTM1, TUBA1B, RAB3IP, KPNB1, MYBPC1, RPL11, RHOU, DLGAP1, UBE2M, NEU4, RBP1, HRK, LSM3, FGF14, CEBPD, MXD3, RPS4X, HMGXB4, CA10, MT1E, TAC3, MRPS17, MYO10, NFIL3, NINJ1, CLSTN2, H3C10, KIAA0408, NBEA, ZEB2, TSPAN31, ARFGEF3, SRRM4, NCK2, EPAS1, RPS15, RFC4, BMERB1, FOXN3, MT-CO3, RND2, PCLAF, COL20A1, RRM1, H4C8, SET, SERPING1, P2RX7, ITM2A, ANXA11, PSMC3, SLC2A1, HNRNPA3, RBL1, RPL41, H2AC6, PXMP2, DGKH, EIF4A2, NFIX, GINS2, COX6C, TCF12, ATP1B2, ZNF713, OGFRL1, PTPRE, ADCYAP1, PCDHB4, FRMD4A, SOX8, BASP1, PSAT1, CKAP2, RAB31, NTRK2, KAT6B, CELF4, PRC1, PON2, GNG2, LUZP2, ZBTB16, FERMT1, RORB, PCSK1, MTCL3, PDE8B, IDS, APC, TMEM263, AKAP11, LMCD1, SGO1, DUSP26, YBX1, AHR, CERS6, LIFR, CDK5R1, NRCAM, PANK3, NPTX2, TUBB2B, GAS7, CXCL14, CSGALNACT2, CDCA8, PKIA, GTSE1, OLIG1, KCND2, IFT25, WSB1, IGFBP7, PFKP, NUP107, TNK2, AMD1, FSIP2, GPNMB, GRB10, SPRED1, SCN7A, PKM, STC1, MYT1L, BRCA1, DENND2A, PAICS, TMSB10, TTC31, CD44, YEATS4, MBP, SUPT16H, ELAVL1, PGAP1, RGS3, DCX, NSG1, SYNE1, NTRK3, CREB5, TSC22D1, LRATD1, DNAJC9, ADM, SLC24A2, MLC1, LRIG1, GLS, OS9, FHL3, ACSBG1, GBE1, H2BC18, UPP1, SH3GLB1, EMP3, TMEM106C, COPA, E2F8, NDUFS6, UBALD2, PIMREG, HTRA1, SH3KBP1, SAMD4A, HEPACAM, SMARCA5, PLS3, METRN, ATXN1, ZWINT, KIF2C, H2AC11, LMAN1, MCM4, KMT2E, SHC3, H2BC3, ADGRE5, DTNA, NPTX1, ITM2B, UQCR11, SPRED2, H2AC13, CENPX, GABRB3, OST4, CCDC80, NSG2, PLEKHH2, BEX5, PCDH15, IRF2BP2, DYNC2I2, PEAK1, H2AZ2, CEP135, SEMA5A, CBX1, UGT8, CPSF6, NAV2, POLR2L, MTSS1, ECT2, PCMTD2, MBOAT2, USP11, PCNX4, TCAF1, SKA3, GRID2, MTAP, ASCL1, FTH1, TERF2IP, MIDEAS, TMEFF1, NREP, SMC3, PKIB, RGMB, COXFA4L2, CPEB4, AGAP1, VAT1L, H3C8, PXDC1, LGALS12, CDC42, ZFHX3, ANXA2, YBX3, CHGB, SLC4A4, SCD5, RBBP8, ADGRG1, PPP1R15A, H3-3B, FBXO32, SNCA, SLC2A3, LANCL2, N4BP2L2, LDLRAD3, PPP6R2, DTX3, IGFBP2, DYNLT3, PCNA, AP2S1, IL6ST, MIS18A, TRAK2, KLHL23, CACNG7, TMPO, CNN3, GET1, NFIB, PCOLCE2, NCAPD2, ADGRB2, PGAM1, PSMC6, UPF3A, ATP1B1, CDC20, GINS1, DMRT2, SPOCK1, VXN, IGFBP5, MYT1, SAT1, OLFM1, MAF1, LAMP2, PIP4K2C, H3C3, SNX17, NAMPT, ANLN, ARL17B, EIF1B, MND1, UBE2S, SLC8A1, PPIA, SLC22A17, CHAF1A, AGO2, RAMP1, IFITM3, HMOX1, ATXN7L3B, SLAIN1, ZBTB18, RO60, FAM181B, ANP32A, TRIR, INSIG2, UHRF1, PTPRZ1, VMP1, BLM, WWP1, MZT2B, ANK3, GPR17, OPCML, CLSPN, RPS28, PSMC4, FLNA, SLC39A14, NSD2, C1R, RPL23A, ETNK1, H2AC12, OGT, NAIP, TUBB, INO80D, DDX5, HIF1A, CENPE, IGF2BP3, NIPSNAP2, MCM6, SHCBP1, HSPB1, ODC1, P4HB, RTKN2, NUP42, RPL34, FBXO5, CIP2A, SRSF1, NASP, COX16, NOVA1, GFPT1, RPN2, SH3BP5, RASD1, APP, GALNT13, RPA3, CDH19, RFXANK, SERPINE2, PTPRF, MCM5, GSTA4, HMGCR, TSPO, PODXL2, TMA7, AKAP6, GALNT10, BAX, DDX52, KCNIP1, SYT6, XRCC2, XKR4, DLX5, SPC24, MYL6, MT1M, LMO4, NDUFA6, HEPN1, SETBP1, ENO1, CHI3L2, GPR155, SLC16A7, MRTFB, AEBP1, BIRC5, ID1, NHLH1, GAD1, TTC3, SOBP, TOP2B, PCDHGA5, SUZ12, CBR1, PIK3R3, EEF1B2, ORC6, RARRES2, NEDD4L, APOE, STMN4, PAM, SAE1, BMPR2, MAGI1, H2AC15, DBF4, DYNC1LI1, S100B, BEX4, ASPH, CLDN10, USP22, LBH, BCL11A, PRKCB, ARID4A, BARD1, VCAN, SYT4, GPC2, IFI27, MNS1, ITGA6, HNRNPA2B1, PIK3R1, TNRC6C, CRISPLD1, FNBP1L, HES6, AHCYL1, CDK6, COL6A1, RPS12, MYCBP2, SNX3, TMED10, ELAVL2, TTC9B, CHLSN, ASIC1, MOXD1, FRRS1L, KCNE5, BNIP3L, A2M, ADGRL3, AKAP9, MELK, DCLK1, MEOX2, KLF3, HSP90B1, HMGB3, ADGRB3, SLC1A2, H3C2, FOXM1, CLCN3, NUCKS1, EPN2, MEF2C, MT-ND3, CHD7, H1-3, WSCD1, ILK, NCAM1, NUDT1, CHD9, FRS2, MT1G, DDX51, LHX1, USP1, PTTG1IP, LHFPL3, TRIM28, ATP5MK, TYMS, OGA, TIMM44, RANBP1, RBFOX2, RRM2, UBE2T, H1-4, GRIA2, CDCA4, IDH2, KLC1, TANC1, PLP1, PCDHGA12, RUNX1, ZMAT3, SCX, SLC2A13, ID4, DRAXIN, PLPPR4, RSL1D1, TAOK1, BCAS1, EMILIN2, RAD21, NUP58, SPPL2B, NTM, NUPR1, DCC, PBK, SHF, DUSP10
Column: 41467_2022_28372_MOESM8_ESM.xlsx-Sheet1-Supplementary_table_5_Differentially_expressed_genes_in_glioma_clusters
Caption: clusters (GC1-GC9) based on significant gene expression differences (Fig. 2a-b, Supplementary Data 4 and **5**)  Supplementary Data 5

Genes (1545): CAMK2D, PTMS, ANP32B, MXD1, OXTR, MGST1, TUBG1, ARLN, RC3H1, UCHL1, CENPH, KMT2E, CKAP5, TRIR, BCAN, SNX17, SCN3A, RHOB, LMNB2, PIMREG, CENPF, ELMOD1, RAB3IP, KLHL28, GADD45G, BTBD17, RO60, NDUFS6, CTNNAL1, ZBTB20, EIF3E, BARD1, GPC2, DTYMK, VAV3, CLASP2, SOX6, SNRPD1, RAN, PDCD5, CA9, DNER, CDK6, SPSB3, LRR1, FBXO5, MGLL, EZH2, MT3, AGT, PRKCA, UBE2E3, GRIA3, ZCCHC24, NNMT, KIF3A, TGFB2, COL6A2, EDNRB, BEX5, CACNG7, SHF, RAD51AP1, MTCL3, COL11A1, PKMYT1, MTSS1, FAM107A, RPL38, MICOS10, NLGN4Y, SLC17A6, PDE8B, SLC25A4, ENO2, AKAP6, SPRED1, ADGRL3, TMEM35A, SERINC1, SCN2A, TERF2IP, GBE1, PLP1, UHRF1, EZR, SPRY2, APC, RPS10, LSAMP, H2AX, KDM1A, TUBA1B, GOLGA8A, PRKAR1A, BUB1B, RFC2, QTRT1, UPF3A, SCRT2, DEK, GPNMB, AHR, XYLT1, HMGN2, CCNG2, RUFY3, TUBB4B, CCDC34, CXCL2, TCP1, CPE, ATAD5, SPOCD1, ZEB2, RHEB, RPN2, SV2A, BLOC1S1, CD302, ASXL3, ILDR2, MORF4L2, ATF5, DUSP26, PXDC1, MAP4K4, RSBN1, NDUFA13, BMP7, PGAP1, RBFOX2, LRRC4C, TPI1, AGO2, TNRC6C, FOXN3, PAM, TMPO, SUB1, ARL4D, ECI1, INSIG2, CDK5R1, MZT2B, RAP2A, SGK1, KNL1, NDUFS1, SUZ12, FSIP2, PDK1, TOP2A, PTPRZ1, USP1, SNRPB, UPP1, GRIA2, YEATS4, LAMP2, SMARCA5, RUNX1, HNRNPR, COXFA4L2, SORCS3, NSD2, OGT, CARD19, ATP6V0C, ARC, NSA2, SSRP1, FOXJ3, IFI27, POLR2L, PCDHGA5, S100A16, DTNA, EDIL3, OST4, TARS3, CRYAB, COX16, SLC18B1, PKIB, NHLH1, ARPP21, HTRA1, MARCKS, NCAPH, SAE1, NPTX2, RNASEH2B, RGMB, ADGRV1, EPAS1, NTRK2, SOBP, KCNMA1, GRIA4, GUK1, CDCA4, XAF1, ANKH, YBX1, SORBS2, TSFM, ARRDC3, SCN1A, ID4, RPL11, CPEB4, ST8SIA5, TMT1A, ATP6V0A1, NPW, PCLAF, ETV1, EIF2S1, NUP58, TEDC1, PLP2, TNR, INA, MIDEAS, CBX1, DSCAM, LSM4, ABCA1, RBP1, SMAD5, LGALS1, SEMA5A, CD24, APOC1, CHLSN, PBK, DLL3, MAPT, IRF2BP2, LPL, CRMP1, GINS1, NAA38, FTL, RCAN1, BNIP3, HAUS8, RPS26, SALL1, FEN1, SIRT2, PTN, ALKBH7, MGP, RIMS2, MEIS2, CADM2, HMGCR, SLN, NPEPPS, SLC2A1, DMRT2, NSG2, TMSB10, LGALS3, ALCAM, CDKN1C, ARL6IP1, RRM1, WDR11, H1-1, ADGRB2, JUNB, ZFP36L1, SCG2, PHKB, CCND2, MED13, SWAP70, ARID4A, ALDOC, XRCC2, NREP, SNRPG, RCN1, IGFBP3, ERO1A, SCN7A, PSMC4, RACGAP1, SCD5, RPL36, IER2, SNCA, ELAVL4, RBBP8, ATP5PF, SLC6A6, FABP7, BMERB1, CCL2, TOMM40, PCDH17, NCAN, TPM2, SMC3, SLIT1, MYSM1, CCDC80, EIF1B, CDKN2B, H3C10, BEX4, ARL17B, DIPK1C, NOL3, CNN3, RPL13A, CEP135, HIP1, TEX30, EFEMP1, RGS12, PSAT1, TRAF4, PTPRG, SERPINE1, SYNE1, DUSP1, HILPDA, ASCL1, HSP90AA1, ZYX, ZWINT, MYCBP2, FGFBP3, TYMS, GPC1, GAN, FIGN, PON2, COX6C, BCL11A, CANX, RAB31, DCTN4, RFC3, PKIA, TENT5A, CDK16, CD9, PAFAH1B3, OLFM1, DNM1, ATP5F1D, AQP1, CHGB, PLPP3, GSE1, RPLP1, RBFOX3, DSN1, FTH1, VXN, ZBTB37, TIMP1, HIF1A, BTG1, KIDINS220, FAM111B, SEZ6L, RPL36A, AKAP7, KLC1, CA12, GPR37L1, DYNC1H1, POLD3, SIX6, CCNB2, TSPYL2, SVBP, MAGI1, CXXC5, TANC1, MIS18A, TPPP3, CCT2, CLU, TRIM47, TOMM7, P4HB, TMEM178A, BSCL2, CENPK, PCDHGA12, NTM, JPT1, MKI67, SMAD2, CELF1, FLNA, SPON1, KIF20B, CENPW, COL6A1, TRPM8, RPL31, CCNI, GGH, MND1, CCDC167, TM2D3, PARP1, SNX22, BCL7C, ARL2BP, SRGAP1, NHLH2, NEUROD1, G0S2, DPF1, LMNB1, ACTN1, ID2, SKA1, COLGALT2, MYBL1, H2AC14, MYT1, MMP2, TUBA1A, ROMO1, PCBP1, PA2G4, H3-3B, LAP3, TSPYL1, S100A13, ZNF207, ZNF292, CLSTN1, CAV2, HJURP, SERF2, TCEAL9, SQSTM1, TTC3, ETNK1, PROX1, GUCY1A2, VKORC1, PIAS2, SLC24A2, USP22, LANCL2, H3C7, RPA3, CRACDL, NSMCE3, MT2A, TK1, ZFPM2, MAF, TMEFF1, H3C4, CENPE, GATM, TM4SF1, SERPINA3, H1-10, PGM2L1, E2F7, DCC, IDI1, CENPV, PJA2, MTCL2, ANXA5, JAG1, DCX, UNC80, NFIA, FAM181B, KLHL4, DUSP10, GLS, TSC22D1, EMILIN2, SFXN5, ATP5MK, FARP2, RGMA, IDS, NEUROD2, SLC35F5, CLCN3, SCX, A2M, SLC4A4, ANKRD12, BAZ2B, ZNF483, DNMT1, RORB, ATXN7L3B, PXMP2, ABHD2, FREM2, INPP5F, SPOCK1, HMOX1, H2AC15, MIS18BP1, PEG10, CALD1, PIP4K2C, UBALD2, H1-3, MCM5, TCIM, RAMP1, STX6, H1-4, TMA7, SMC2, ANLN, SYNE2, ALDH9A1, CRABP1, CMC2, VAT1L, LRATD1, LMAN1, S100A1, RRM2, OLIG2, EIF4B, ADGRB3, MYEF2, NCK2, MNS1, CHI3L2, PLEKHH2, RPL22L1, APLP1, PHF19, TIMP3, CDK1, TSPAN13, LHFPL3, RERE, LAMB3, C1orf122, HSPB1, BOD1L1, SERPING1, ILF2, ATP5MC3, RPL39, DLGAP5, SYT4, ARHGEF7, PNRC1, ITPR1, CADPS, ZNF286A, MRTFB, CEBPB, LMO3, E2F8, JPH4, CA10, TTYH1, ATP1B1, TMSB4X, NFIB, AHNAK, VMP1, MAP3K1, C21orf58, DLX5, ZDHHC21, HEPN1, SOX5, KLF3, YWHAG, LAPTM4A, IGFBPL1, CHRM3, MT1G, ITGA6, HSPA5, RPL7, COX20, ECT2, DNAJB9, H4C8, GRAMD2B, SORL1, SYT6, SEPTIN3, NCAPG, MAPK10, AEBP1, BCAT1, PSD3, THY1, LMO2, GET1, SLCO1C1, SLFN11, ANKS1B, SHTN1, NUCKS1, TNC, CHCHD2, TANC2, STAC, CCNA2, H1-5, PHLDA2, KCNK9, AFDN, NAMPT, KPNA5, ASPH, CST3, RNF157, PRKAA2, NDRG1, RPL18A, FRRS1L, EXOSC8, H2AC13, OPCML, CEP170, CNOT2, XKR4, BTF3L4, HAT1, CDH13, NDUFB4, SMOC1, FXYD6, GNAQ, HAUS1, CRISPLD1, UFM1, ITGAV, PSIP1, LUZP2, GPR17, AP2B1, FRMD4A, SCN3B, FERMT1, CELF4, SPATA6, SLC5A3, CALM3, SERINC5, HLA-A, PLTP, WLS, PKM, CCNB1, CDCA2, COPS9, UBL5, UBE2C, CKAP2L, PRR11, DYNC2I2, NNAT, H2AZ1, FAM111A, UGT8, ZFP36L2, H2AC16, DIAPH3, HSPA1B, PLXNA2, RPS18, PCSK1, CREB1, ARL4A, GSTA4, PLPPR3, ELAVL2, DYNC1LI1, PEG3, SLC1A3, SLC8A1, FGFR1, GPX4, SPRED2, RFX4, RALY, RPL34, KAT6B, PRKDC, ABHD17A, CHEK1, TUBB3, SELENOP, SAMD4A, NEFL, TUSC3, EGFR, KIF2C, EPN2, DBN1, HNRNPD, SAC3D1, MTAP, PCDHB9, SNX3, RPS24, SPARC, SPPL2B, BRCA1, APBB2, SYT11, CNP, PPM1G, TAF1D, AURKA, ZNF727, GALR1, ALYREF, MAZ, ABI2, ST6GAL1, CBX5, EMILIN3, IGSF9B, TACC3, CENPN, CKS2, ITM2B, IGFBP7, MGME1, LBH, TCF4, CD44, TMEM176B, COA8, RASD1, SLC2A3, BHLHE40, GFAP, SH3GLB1, UBE2QL1, RPL10, UBE2M, CSMD3, HAP1, RPL41, ST8SIA3, SPC24, IGF2BP3, GAP43, SRRM4, JUND, RNF182, ELAVL3, DUT, SNRPD3, BBLN, TIMM10, UQCRH, MYO10, DBI, FUBP1, CELF3, PHPT1, CDC20, ARHGAP21, ARK2C, OGFRL1, UBE2T, NLGN1, CPNE8, KCNE5, COX7C, NUDT1, PLOD2, H2BC18, ARHGAP11A, SBK1, LRIG1, SLC16A1, NOVA1, ELOB, ATCAY, TRIL, NCAM1, JUN, S100B, S100A11, PREPL, GADD45A, KCNN3, RACK1, MT1X, GNG4, PTBP2, PLK2, WSB1, MYT1L, CDH6, LHX2, PAICS, FBXO32, TCEAL2, TUBB2B, VGF, PTPRN, SH3PXD2B, ASF1B, PLCB1, SLC44A1, NDC80, APLN, RPS4Y1, ZBED1, HELLS, IGFBP5, SEPTIN8, ATF3, TRIM9, FJX1, SHOC2, LRRN1, ASPM, WSCD1, BCL7A, MICOS13, GABBR1, SLC35E3, PANK3, NR3C1, MYL6, MSI2, CAMK2B, PLPPR1, MSANTD4, AUTS2, MRPS17, RPL17, NFIX, KIF14, CLIC4, BMPR2, BNIP3L, TRIM36, NES, ANXA1, NPTX1, GPATCH2L, HELZ, KLHL35, NT5DC2, CHPT1, LOX, DTL, RPS27, GINS2, MEOX2, MCM7, CELF5, H2AC11, MEF2C, XRCC5, SHCBP1, POSTN, H2AC6, COXFA4, LIG1, N4BP2, ANP32E, GNAS, CAV1, NCKAP5, PCDHGA3, GPI, COX4I1, PRKACB, ZMIZ1, ATRX, EMP1, CREB5, MBOAT2, DDX17, FOXG1, SEPTIN9, MLC1, PTPRD, PDZD2, IER5L, FN1, SCG5, RHOU, ZNF713, GNG2, H2AZ2, MDM4, PTEN, KIF15, RPL9, GET3, SET, DLGAP1, SOX4, SHC3, TULP4, MCM6, SLC39A14, ATXN1, CDCA7L, DHPS, FHL3, RPS12, ANP32A, P2RX7, PLK1, AMD1, TMEM263, THSD7A, HSP90B1, KCNIP1, SHD, OLFM2, TIAL1, SRSF3, CD99, TUBB, ID3, CDCA8, RALGAPA2, HNRNPAB, AGAP1, CDKN2C, PCDH9, KIFC1, PDGFA, H4C4, PHGDH, UBA52, PEAK1, YY1, GABRB3, ITM2A, ANTKMT, PRKCB, ANXA2, TMEM45A, RPL28, HOPX, USP9Y, CITED2, NAP1L4, DPYSL2, CIP2A, RPS29, TOP2B, WWP1, MED13L, SRSF10, NXPH4, PDGFRA, CSNK1E, RPL35, CDKN2D, CBR1, CCND1, RIT2, CDK5RAP2, FUS, GAS1, SEMA3E, NKAIN4, SPAG9, KANSL1, HDAC2, POC1A, NDUFB1, UHRF2, BAX, PAK5, KLF7, PPP6R2, SYP, CLDN10, DNAJC9, OGA, CHIC2, GAPDH, PTGDS, MCM3, SOX11, GALNT13, NTRK3, YME1L1, EID1, SIVA1, RARRES2, HMGB2, RPS15, TCEAL6, PLLP, ATP5MJ, EIF4A2, AKAP9, NDUFB7, MTLN, FNDC3A, LIMA1, MT1E, FAM162A, SRGAP3, SLC2A13, YWHAZ, DUSP6, UQCR11, NUSAP1, ATP5MF, HMGB1, S100A10, NOL4, SPC25, C1R, NEU4, CDH19, BST2, SLAIN1, TMED10, SLC6A8, GADD45B, MAP1B, PTPRF, DHRS7, YJU2B, CCN1, PYGB, SGO2, KIF23, DPYSL3, RPS28, TPX2, VCAN, AHCYL1, APP, RAD21, ZNF148, MIF, TIMM44, SETBP1, HIRIP3, EEF1A2, CNR1, PIN1, NIPSNAP2, ID1, SCG3, RAD18, TTC9B, RTKN2, PSMC3, SCRG1, PPIA, ADCYAP1, PFKP, SOX9, ARFGEF3, TRIM28, CKAP2, BAZ1B, RPAIN, KPNA2, AAK1, ACSL3, PCDHB4, PIF1, SYT1, H2BC3, TNK2, UQCR10, CXCL8, AKAP12, MT1M, CALM1, CKB, ZFAND6, MACROH2A1, DYNLT3, LRRK2, TLE4, VRK1, MAD2L1, H3C8, MYBPC1, VEGFA, NBEA, IFITM3, TCEAL7, PSMA7, CSRP2, RND3, KDM5B, SELENOW, FOXM1, SKA3, TFDP2, PCMTD2, NSG1, RPL35A, FGF14, SNN, CCNE2, GNB1, GMNN, ZMAT3, MBNL1, RORA, PLAT, POLR2F, PAXX, TUBB2A, ITPR2, NUP107, RND2, BCL6, CTSB, NUF2, HSPA13, MYBL2, SMIM3, CD82, TENM1, PHLDA1, LHX1, STC1, EIF5, GDAP1L1, RFC4, PCNA, GLUL, RPL23A, AKAP11, H2BC9, TOX3, PLS3, H3C3, TAOK1, APOE, DCLK1, CPM, CDC42, ELAVL1, LDHA, ROBO3, COPA, CDCA3, TSPO, ANK3, H2AC12, AFF3, CZIB, PGK1, TLK1, AURKB, DIO2, KIF4A, GPR155, CLTC, CHPF, NRN1, GPM6A, BEX2, CHAF1A, SAT1, FANCD2, YBX3, C1S, SLC22A17, F3, SPRY1, MLLT11, CTHRC1, VOPP1, BEX1, DSEL, NDUFA6, CENPU, BASP1, MXD3, ENO1, ILK, TXNIP, POU3F3, E2F1, CHD3, DHFR, ARID1B, KIAA0408, GFPT1, SGO1, NMB, SLC2A4RG, CLEC2B, GNG3, LUC7L3, SELENOM, SEC61G, GALNT10, SLC35F1, ITPRID2, SLC16A7, SORBS1, TM9SF3, HSPA12A, ANGPTL4, SLC1A2, RHOC, GAB1, ACTG1, TRIOBP, ERH, DIRAS2, RGS3, ATP1A2, NOP56, NR2F1, AP2S1, MARCKSL1, RGS17, DEPDC1, CSE1L, PCOLCE2, SMIM18, DBF4, HEPACAM, PODXL2, CHL1, CKS1B, NRP2, SH3KBP1, DDX5, EIF1, SSR1, H2AC4, SLC38A1, OS9, ADGRE5, BIRC5, SYNC, RPS4X, STMN2, SSTR2, PLOD1, ESCO2, APOD, NUPR1, PCNX4, SEZ6L2, FANCI, POU3F2, BTG2, LSM3, TSPAN31, CCDC112, RNF19A, ZFHX4, STMN1, GRID2, HRK, DDAH2, DENND2A, MAD2L2, HMGN1, BLM, CPSF6, FRA10AC1, B4GALNT1, IER5, ODC1, RPL26, HIBCH, MRPL4, ZNF704, CHD7, S100A6, WDR76, METRN, SRSF1, GAS7, HMGXB4, TRAK2, RIMS1, CNKSR3, GJA1, SRSF2, PRDM8, ZNF395, SUPT16H, SH3BP5, LGR4, PHYHIPL, NRXN1, VPS13C, PAK3, NRCAM, PTMA, PAXBP1, ORC6, CACNA2D1, SNAP25, PSMC6, LRP1, EGR1, IDH2, ADGRG1, EMP3, TIMP2, NLRP1, MCM4, HES6, MICU1, CEBPD, AQP4, RANBP17, DIP2C, MELK, MATN2, LDLRAD3, MMP16, TUG1, LMO4, UBA1, H4C15, HNRNPUL1, INSM1, GRB10, RFXANK, SOD2, SH3BGRL3, VIM, MDM2, ASIC1, UQCRFS1, MBP, SIX1, INO80D, CMTM5, PMP22, SMC4, CAMK2N1, UBE2S, PRC1, TCF12, RNF11, FUT9, P4HA1, IGFBP2, TMEM132C, EGLN3, CDC45, ASRGL1, DTX3, BTG3, H3C2, TAGLN3, ATP5ME, MAGEH1, PPP1R9A, HACD3, CDKN3, COL1A2, CSPG5, HSPA1A, CENPM, MT-ND3, PTTG1, CHI3L1, DDX24, GTSE1, OLIG1, DGKH, DRAXIN, PLPPR4, CENPX, BRCA2, SPARCL1, KIF5C, NAIP, CDCA5, ATP1B2, KHDRBS3, MCM8, MAP2, H4C3, AK4, CSGALNACT2, HERPUD1, MOXD1, NIN, NCAPG2, ZBTB16, ATP5F1E, PGP, SOX8, CHD9, PTTG1IP, H3-3A, CDK4, EEF1B2, NASP, H2AC20, DYNC1I1, DOCK10, ATAD2, GNG7, TMEM106C, NEDD4L, ENDOD1, NICOL1, PGAM1, PSMC3IP, CBFA2T2, SPP1, ITGB1, PIK3R1, HMGCS1, IL6ST, KLHL9, DNAJC6, BTF3, TLE5, SFXN3, DAAM1, WDR45B, GRM5, RNF180, H1-2, PSAP, H4C5, SOX21, MEF2A, TAC3, SCN9A, CTNNA2, ACSBG1, KLHL23, CLSPN, ITGB3BP, NFIL3, ROBO2, PIK3R3, LRRTM3, TCAF1, LSM7, CSRP1, FNBP1L, MEX3A, NINJ1, NDRG4, ARL4C, TAGLN, CARHSP1, RTN1, N4BP2L2, DDIT3, ZFHX3, OAZ1, SLC9A7, MT-CO3, GAD1, CEP57, NAV2, KCND2, KIF22, RPL23, RANBP1, LIFR, NCAPD2, LMCD1, LYZ, RUFY2, NUAK1, CNTN1, CDC50A, NUP42, CSRNP3, ATP1A3, SATB1, PDE4B, PBX1, UQCRQ, KIF11, TCEAL5, PTPRE, MYO5A, NCAPD3, PPP1R15A, ATP10B, FOS, NFIC, CLSTN2, HMGB3, C11orf96, KPNB1, CXCL14, ADM, DDX39A, H2AC8, FRS2, RBL1, PCDH15, CERS6, ZBTB18, BCAS1, HNRNPA3, COL20A1, CIAO2B, ZC2HC1A, RPL22, BEST3, ONECUT2, STMN4, SERPINE2, ERBB4, GGCT, HNRNPA2B1, SNTG1, SMC1A, COMMD4, EFHC1, TNKS, CENPA, SESN3, NDUFB2, CD81
Column: 41467_2022_28372_MOESM8_ESM.xlsx-Sheet1-Unnamed_7
Caption: clusters (GC1-GC9) based on significant gene expression differences (Fig. 2a-b, Supplementary Data 4 and **5**)  Supplementary Data 5

Paper: PMC8828877 (part 2 of 2)
